Paper: PMC3726584
Gene lists read by software from the paper's tables and supplementary files (Rummagene). Names were converted to human gene symbols, whatever the organism studied; row order is not kept.

Column: pone.0070011.s001.xls-Tabelle1-Unnamed_5
Caption: abundances. All identified proteins with their respective raw and normalized abundances are listed in **table S1**  Relative abundances of proteins identified by mass spectrometry. (XLS)  Click here for additional data file
Genes (24): ITGA3, LGALS3BP, BSG, HNRNPA3, SLC16A3, NAP1L4, RPS27L, RPL8, LGALS3, H1-3, KRT5, A2M, NUFIP2, LSM12, POTEE, FUS, NPM1, RTCB, ITGB1, TPM2, ILF3, MYH11, RBMXL1, SEPTIN11

Column: pone.0070011.pdf-0-HNRNPA3
Genes (23): ITGB1, NAP1L4, SLC16A3, LGALS3, NPM1, ITGA3, RPS27L, SEPTIN11, A2M, FUS, BSG, LGALS3BP, NUFIP2, ILF3, RBMXL1, RPL8, RTCB, MYH11, POTEE, H1-3, LSM12, TPM2, KRT5
